Paper: PMC12292553
Gene lists read by software from the paper's tables and supplementary files (Rummagene). Names were converted to human gene symbols, whatever the organism studied; row order is not kept.

Column: biomedicines-13-01632.nxml-Table_2-Gene
Genes (8): ATF6, EIF2AK3, GAPDH, XBP1, DDIT3, HSPA5, NTRK1, IGF2
